Source: Rummagene, which extracts columns of genes from supplementary tables. Genes are given as human symbols even where the study used another organism, and not in the table's order.

Genes (1189): ZNF160 HSPB2 APBB1IP CC2D2A SSH1 AUH KRT40 HELZ2 TRIM25 SLC9A9 SPTLC1 TNFSF18 PON2 PMEPA1 UMAD1 PLEKHF1 DTX4 GPR137B PCDH9 PRCP HOXD4 RASGRF2 ALG2 CYB5D2 ASAH1 F2RL2 LRCH2 GAL3ST4 ANXA4 SNAI2 DSTYK MOB1A SGCB RFK TRPM7 CMAS CREG1 TMEM9B ZNF841 GMPR TMEM35A GREM2 LACTB2 C1S AKR1C1 AGGF1 PAPPA MEIS1 LMO7 EPSTI1 PLEKHB2 STON1 RFX5 EVC NDRG4 ITFG1 IFITM10 TMEM140 SEL1L KANK1 TMTC1 DEPTOR TGIF1 CDS2 TMEM64 CAV1 CFAP251 CYP51A1 MGP TRIM45 CEPT1 IFIT3 COMP HSD3B7 LRRN4CL GLT8D2 SIX1 MR1 ACAA2 ENTPD1 EPHX1 PAMR1 ETAA1 AKR1E2 TRA2A DENND10 SMAD4 EMX2 APOBEC3G SAMD8 CETN3 SLC41A1 NOL4L TMED5 DPY19L4 PLXDC2 PPM1A PARD6G THAP6 MICU1 TRIM34 NUCB2 BKGD IFI27 N4BP2L2 FBXO6 ACKR3 BORCS7 BTG2 ABCC4 IFI16 MANEAL MIS12 CAV2 SYPL2 ZCCHC4 UBE2L6 SLC71A2 MANBA CDH2 H2AC6 PALMD MKX BTBD10 TNFRSF11B SERPINB2 OXR1 GASK1B MAP4K3 ZNF229 TNFRSF10C PIGK MTERF3 GFPT1 GAS1 NIBAN1 TMEM209 TDRD7 TRAM1 PLPP3 NPTX1 ANXA1 EBAG9 HAUS3 UFM1 ZNF862 HNMT IL20RB EPB41L1 GALNT18 TUSC1 IL1R1 LAPTM4B RSAD2 CCDC71L BBS4 TXNIP EPHX2 HPSE CEP112 SMARCAD1 CGREF1 TMEM70 MIA3 TBCK GSR EXTL2 TRO PCDH18 LYSMD2 ABHD15 SLC16A4 AP3M1 CRY2 SMARCA5 IGFBP5 ISCU CCDC74B TENT4B C1orf198 HSD17B2 SNX18 GDF6 POSTN PRTFDC1 PLPP7 ID1 ADAMTS19 ID2 FADS1 PNMA8A NIPAL3 NFIL3 IFIT2 ZNF532 SCOC INHBA RFX8 PDE1C PBX3 PSIP1 AHR MRGPRF E2F7 VWCE STX16 LRP12 DCAF16 ELMOD2 ITIH5 ITGB3BP RAD21 CKB PCMTD1 CTSH CACNA1A ANK2 ADAR PDGFRA CPT1A RAB31 SYT11 YTHDF3 CDO1 IRS2 SCARB2 COL8A2 KCNE4 F8 IL17D C1QTNF2 LPAR6 COQ10A CCND2 SLC39A6 PAIP1 SPRY2 SIAE MAT2A PCM1 BAIAP2L1 TOB1 NIPAL2 COQ10B NFE2L2 ZNF404 EPC2 CSF1 IGFBP7 SDC2 PTEN IL13RA2 GAA SLC6A16 LIMCH1 HAPLN1 EEIG1 INHA RBM18 IRF2BPL TMBIM1 TMX4 THAP5 ATP2B1 SEC11C PRKAB2 TNS1 SLC52A1 ARHGAP5 CCL5 EMC7 ZC2HC1A LRIF1 TSEN15 SEC61A2 SLC25A4 LPL TLK1 B3GALNT2 ZNF426 TMEM51 SLC11A1 LRATD2 HERC5 FAM174A SARAF C1orf54 IFI6 BLOC1S2 MLPH C1R CXCL11 WNT2 LMAN1 TMEM130 RMDN2 RAB28 MLKL COG3 FAM167B BIRC3 TWSG1 SLC66A3 TMEM167B DUSP15 THBS3 SLC47A1 FEZ1 CLIP1 CALCOCO2 BMP4 TCTN3 CANX SSBP2 CXCL16 TMBIM6 EPHX4 OAS3 MSC RCBTB1 ZFAND5 EFEMP1 SMO CD36 CLXN ZNF91 CAMLG PKD2 SLITRK1 GALNT16 SLFN11 ZNF181 RBMS1 TSNAX CD58 TPP1 MKLN1 CEP295 JKAMP KPRP BBS1 IFITM1 IFIT1 GALNS HEXIM1 NLRP1 NSD3 SDHD ACBD5 ISG15 SVIL SPRY1 CYTH3 SGMS2 MTDH ANXA3 USP18 OSBPL3 TRIM4 SLC38A2 PEAK1 TMEM107 KRCC1 TENT5A PLPP1 SGCE RDH10 CHRM2 BTG1 RAP1B ITGA11 ZNF486 MMP1 LTBP1 AMIGO2 SLC22A17 TSPAN11 GNG2 TCEA3 MED29 CSDC2 CFAP300 BST1 TMEM59 FBXO8 BATF3 ARPIN SULF2 LRIG3 TAFA5 TBC1D2 OLFML2B PRICKLE1 TMEM123 SLC35E3 ZMYM5 PPP4R3A MRPS30 PEX12 NALF1 GBP2 DACT3 MARF1 IFI44 TMEM178A MAN1C1 MAP6 PDCD4 GPR37 GRP BST2 EMB INAFM2 SLC27A3 SNRPN KCNJ6 RBBP4 OTUD1 ADAMTS10 MRPL49 PPM1D APOL3 OLFML1 GNAI1 CIMAP3 GNPDA2 APPBP2 ELK3 SEPTIN7 SCUBE2 GIMAP2 SETDB2 BMPR2 CCDC90B MTURN SLC39A8 IFIH1 METTL14 EFCAB14 LRRC8D DNAJB9 AKR1C2 TMEM135 SYT17 CDH6 FBXO32 SAMHD1 FABP4 IRF2BP2 HDAC9 PIK3IP1 CEND1 PJVK ELFN1 PRR15 SLFN5 GOLPH3L HOXD1 C3orf80 TRIM22 PDE1A PAXBP1 GLS MGST2 FLRT2 CASP6 PLTP BDNF KLF9 GNG11 ARMH4 OAS2 MEX3B GCNT4 MCFD2 LMO4 FERMT1 ZNF337 VDR FGF2 FAM47E GPAT2 STC1 UVSSA ZNF521 B2M SRD5A3 PABIR1 UBLCP1 CTSS SYT1 TMEM35B CHPT1 CIART LRATD1 TMEM128 PRELP TCP11L1 SLC25A46 WHAMM PARP14 CBX4 ELF1 MINPP1 SLC35E2B OSR2 H4C8 ADAM10 CDKN1B POLI RAD17 TRIM14 CHST11 SMC2 MEF2A IGFBP3 BNIP2 ROR2 GPD2 TRAF5 MAMDC2 SNRK HSPB8 HOXA9 DLAT NMI STAT2 FOXF1 TRPA1 MSANTD4 LAP3 GPC6 IRF7 FRMD6 SOCS5 GANC SLC27A1 ATL1 YAP1 MRNIP KAZALD1 ASPN DIRAS2 PLSCR1 FBXO27 TMEM220 AKTIP COL15A1 CTBS FUCA1 CLMP DDIT4 RAB11FIP2 RNF170 ZNF503 SLC29A3 RECQL NAPG FOXQ1 SHISA3 ARL4C APLP2 PCGF5 SCRN3 C8orf48 CD40 PNPT1 CDKN1C MFGE8 HAUS4 STOM ATP10A STAMBPL1 ZFP36L1 FAXDC2 DNAI3 PDZRN3 SSPN CHUK WWP1 DDX10 SNX2 CCDC180 PARP9 CPZ ACTR3B EPDR1 VAMP4 RAB2B ZNF888 USP53 PRSS12 ABITRAM RBM43 CMPK2 DDX60L SP110 MGST1 HSPA4L RIT1 ZNF329 ISM1 CES2 MTSS2 MGAT3 SELENOP GPR180 LRRC40 AMZ2 RNASE4 SCRN1 STK38L CROT H2BC18 PHYH KYNU OSGIN2 NBPF12 YWHAQ NFATC3 THNSL2 KLF11 MSL1 C1RL EIF2AK2 MMP10 IRX5 ITM2B SP100 B4GAT1 ARRDC3 FAM89A CFAP68 RNF111 RAB1A TCTN1 PTGER1 TMEM68 TRIM21 CYTL1 FAS SMAD7 PANK2 GABBR2 WHRN CALHM2 PCYOX1 ARSL PIK3R1 PCDH7 PIGV ELN MLLT11 MX2 SLCO3A1 HSD17B11 RND3 SOCS3 SDCBP C11orf71 ERAP1 H2AC25 FBLN7 MBIP ODR4 RASSF2 PARP8 RNF13 THRA TMEM33 GOLM2 LBH KCNAB2 PGM5 SOD3 SLC25A30 TRIB2 SNCA PROCR NAAA HSPB7 REC8 GOLM1 KDSR SMAD5 COLEC12 OASL UBE2H GNS GNA13 NHLRC3 DCN HOXA13 KANSL2 ATP6V0E2 SPOCK1 VSTM2L GGT5 LDB1 VRK2 CCN3 LY75 TSPAN3 VSTM4 SOCS2 KCNS2 ZNFX1 TMEM245 DHX58 C2orf69 SEMA5A MPV17L CLK1 MMP16 DHRS7 IVNS1ABP RIGI RAB7B EEPD1 SEMA3C PDPN FICD WDR87 MEGF6 SLC6A17 CPPED1 HP1BP3 CYBRD1 OCIAD1 WSB1 SNAP25 SERPINE2 DPT TCTN2 CNIH1 OLFM2 MGARP LNPEP ACE IFI30 ANKRA2 RNF19A PIP4P2 AMY2B ACVR2A SMIM14 GCLM TUT7 CEBPD JRKL ATOH8 AASDHPPT PPFIA4 WDR41 OLR1 H4C9 TDRKH CCDC9B ATXN7L2 HSPH1 GPR68 TWF1 DGLUCY POT1 TMEM116 ADSS1 RIPOR3 BAG4 RUFY3 RASA1 ZFP36L2 CEP95 MDK IFRD1 ERCC5 RNASEH1 APH1B METTL8 VNN1 WDR36 CRYAB COLEC10 REEP3 INSC SUSD6 TSPAN15 LIPC TSPYL5 APOL6 CD46 SLC23A2 CPQ SPART CCDC74A FZD8 RRM2B ABI3BP TCEA1 ZNF331 CSRNP2 ARHGAP24 AZIN2 SOAT1 KLHL12 FAABTP SLC46A1 MACROH2A2 MX1 IMPACT SGIP1 ATL3 APLP1 AOPEP TNFAIP2 SMYD4 CREBL2 ECM1 MSX2 KCNS3 CPT1C CYP1B1 AADAT PURA PDE2A ADAM23 CYB561 TSPAN10 BAG5 KRR1 TMEM62 ABHD4 SAP30L PLBD1 ARL2BP GUSB ITGBL1 SLC7A11 YPEL5 SLC27A6 ICMT FAM43A UNC93B1 SLC40A1 TIA1 PAG1 FANCL ZNF562 PWWP2A LPCAT2 MMP3 OSGEPL1 SLC38A11 IGF1R LRRC37B MYCBP2 CTSO PPIL3 NR1D1 GPR153 TMED10 GGTA1 B3GALNT1 AMACR ARMC1 IFIT5 ETV7 ATAD1 H4C14 TSC22D1 MMD OSBPL1A TRIM5 NDFIP1 COL14A1 SHFL ANKRD10 GPX8 ATP6V0E1 PHLDA1 GBP3 H2BC21 PARP12 WNT9A LGALS9 CDK13 GRIA1 PNMA8B RAB14 ZBTB25 STAT1 MINDY3 HS1BP3 EDIL3 DDB2 ZDHHC13 CCDC149 PIK3R3 SLC25A28 POGLUT3 TM7SF3 SLC35F5 RAB29 SP3 TFPI2 KLF4 EFHD1 QNG1 ALG8 HSD17B12 SLC25A37 TOR1AIP1 CDC14B CMBL PDE4B DDX60 SLC22A15 MTMR6 PDE6B EBF4 ZNF514 PMP22 CGRRF1 SLC44A2 ZNF655 ISOC1 KLHL21 MAP4K5 RTN4RL1 PAWR BPNT2 SYPL1 TERF1 MPP4 TLR3 CRYZ TMEM176B STC2 TMCO1 RIOK3 HECTD4 RRAGC AK3 ANKRD42 PTGFR ARL4D TMEM106B PLD6 ZNF397 RAB27B NUDT21 LDAF1 KCTD9 CPSF2 PTN DTNA EFNA5 CYP2U1 KLHDC9 ISCA1 EPS8 CLCA2 DNAJC12 CES3 CALD1 SAMD9L LGMN RTN3 C1QL1 SCPEP1 SLC7A8 P4HA3 GPNMB TRIM52 SELENOF HEXB PARP10 CLIC2 SANBR SUGCT CPNE8 SAMD9 DTX3L IFITM3 NETO1 TRIM35 TSPAN13 FZD1 FAM20A TOR1B PBX1 RAB18 SERINC3 RAMP1 LURAP1L SLC35A3 TIGAR TRANK1 HOXA11 TM6SF2 ARL6IP1 TM4SF1 HERC6 RNF19B TMEM176A HS6ST1 PACC1 KCNMA1 ALDH3A1 NBN TRUB1 TMCO4 DYNC2LI1 TRAM1L1 TBK1 ENPP2 NCR3LG1 RNF114 VMP1 ZC3HAV1 WASHC2C IFT81 NR1D2 COPS8 ENC1 GEM SFXN3 CAVIN2 CERS2 BATF2 RETSAT RAB38 RHOT1 SALL1 RHBDD1 C1orf115 GPBP1 NUDCD1 PTPRU WEE1 ZBTB1 UNC5B DEPDC7 TM9SF2 ATOSA SLF2 SOWAHC RNF103 SLC1A1 CPXM1 TMEM204 PLAAT4 LRFN5 SNX5 CCDC184 CYP2J2 UBE2D1 FKBP7 MOCOS CASP1 PALM PIGH GGH ADGRA2 RSRP1 HGF ADO NUP42 KCTD12 GALNT5 UBQLN1 SMC5 CIT CIBAR1 CTSC SGK3 NCKAP1 TMEM50A TEK VCPKMT PRXL2C CERS6 CBR4 UTY UCHL1 N4BP1 SHROOM3 DEPP1 ALDH3A2 ERAP2 CHST15 MGAT5B STK32B H2BC4 PPM1K NOVA1 TRIQK ZSCAN25 ARRDC4 JAM2 SULF1 FBXO3 INHBB TLE4 AIDA RNF112 ZMPSTE24 TFPI FAM241B ID3 TRAPPC8 SLC71A1 LAPTM5 BIRC2 OXER1 BROX NCKAP5 ANK1 PLAAT3 RXRA SRXN1 FMOD PDP1 SCD5 BET1 PLIN2 CCPG1 VPS41 LYNX1 S100PBP ZNF442 IFFO1 FBXO33 FAIM2 ADAMTS7 LGALS3BP KLF5 TENT2 OAS1 ZNF550 APCDD1 TRIM56 PGAP4 SRSF11 ZNF264 PIP4P1 PIERCE2 SECTM1 SUCO ZEB2 ERBIN ZNF415 ANKHD1 SLC30A1 CCDC82 THBD ATP8B2 MPHOSPH6 SLC46A3 SERPING1 SYTL2 KLF10 SERTAD2 RRN3 LPCAT3 SLC8A1 CERT1 TXNDC15 THBS1 HAAO ZMAT3 NUFIP2 KCNC4 FBXW7 CCDC102B LHFPL6 CCDC30 CPE NFAT5 NAP1L3 TPCN1 CHAC1 BMP2 PAN2 TVP23B EGR2 RTP4 TMBIM4 SS18 ATP10D
Column: aging-18-1-206371-s005.xlsx-YvsO_O-Unnamed_2

Genes (543): CLDN11 NPTX2 BTF3 ATP5MC2 CAVIN1 EIF5AL1 EEF2 FAU FAM234A ZNF628 WDR1 MEST BEX1 GAS6 EEF1G COL5A3 MRPS18A RPS6KB2 ANXA2 PSMD13 RPS14 UBC NT5C MAD2L2 IMPDH1 TGFB1I1 UQCRC1 NOP16 P3H4 HBA1 PTOV1 MRPL18 ETFB NHERF1 UBALD2 NRGN GUK1 TCF21 SH3BGRL3 HNRNPM ZYX CDC34 PPP4C GMDS ATP5F1D RNH1 SF3B5 NDUFB4 COPE MVD KISS1 LY6K ACTB ABHD11 CLEC3B TIMM8B SDC4 KRT19 RPL7 RPS23 RPL38 RPL37A ECHDC3 LOXL4 TBX5 PSMB6 PPP1CA CTXN1 PLSCR3 NME2 FOXD1 PLEKHO1 NDUFB2 ARPC1A RPS2 RAB32 PRSS3 CAPG MRPL14 MRPL54 MEA1 TUBA1A ACTG2 HSP90AB1 PRELID1 TRIM55 RPL9 RPL22 MTMR14 GAL COX7A2 PTCD1 TAGLN2 RBM42 NELFE TRIM28 RPL13 AKT1S1 H2AZ1 S100A16 CYC1 RPS27 PSMB1 RPL27 RAB1B SERPINF1 EPN1 MMAB RPLP1 ADISSP STXBP2 LMNB2 IL17RE MRPL37 C1QBP SLC20A1 RPL28 EBNA1BP2 ADA2 MCM7 NFKBIE PHLDA2 THOC7 RAF1 DAPK3 NECTIN2 CAMK1 GPX1 WDR18 NOL7 PPDPF GNAI2 RPS3A TARBP2 YIPF3 ADIRF BYSL MOSPD3 FUOM RPL3 FLOT2 DBN1 PTMS ABRACL TMEM44 RPL37 DNPH1 HSPBP1 VARS1 RPL26 MRPL17 CCDC124 TWF2 STUB1 MT2A ACTG1 HMGA1 COQ3 RAB34 RPLP2 GLRX TOMM34 PUF60 FUCA2 ANP32B CENPB RPS27A RPS15A TXNDC5 RPP21 TCF25 WDR77 NUDC MAGED4 GTPBP6 RPL21 KARS1 TUBB RPS3 EIF4A1 KRT17 TSPAN5 RPS18 ACAT2 XG MAP2K2 PGF HNRNPA1 BEGAIN SFRP2 PTX3 RRP9 LY6G5B RPL32 RPS16 TMEM115 TPBG MEIS3 QARS1 ZNF428 RAN LYRM4 TSPAN14 CSRP1 RHOC TEX29 AHSA1 COX5B SEMA7A RPL31 CNIH3 PSMD2 EEF1A1 APRT GPX4 RHOT2 SNRPF ZNF703 PPIA TAGLN SLIRP ARPC3 PLAC9 CORO7 DBI RPS13 WHR1 CHCHD6 RPS17 PIN1 ETV4 RPL23A RPL15 SMAGP RPS20 POLDIP2 GCAT NHP2 LMNA INMT TSPAN9 RPS28 JUND COX4I1 MGLL RAC2 UQCRH SEC13 SMIM29 RPL35 TOR2A HIC1 RPL17 NUDT3 DAXX U2AF1 MRPL20 U2AF2 OAF CDC37 RPL22L1 MAGED4B PCYT2 PSMG4 VAT1L DAZAP1 RPS11 TMSB4X PXDN DCXR SLC35B2 RTEL1 COMMD7 CHCHD2 PDCD5 ECI2 CYBA RPL36 EXOSC7 PTRHD1 NOC2L CLIC1 MRPL12 COL6A1 CHMP2A FSCN1 S100A6 POLD2 RPS12 PPIF TMSB10 NDUFAF3 RPL14 METTL26 PDCD2 AURKA BAK1 DEXI CCDC167 COMMD1 RPL34 RPL29 SERINC2 RPS21 PPP1R14B RPL19 NDUFS6 TSR3 AP2M1 CCT3 RPLP0 NDUFB9 VASP IMPDH2 GATA2 AKR7A2 RPL12 AXL UQCC2 NCLN RPS24 MTCH1 KCNIP3 RPL18 TMEM14C CENPV KHDRBS3 EIF4E2 DUSP5 BCL2L12 NDUFS5 ECHS1 IL17RC CFDP1 RPL35A FANCE EIF3G BEND6 MZT2A MDH2 PA2G4 ENTPD6 MLF2 SYNJ2 MAP3K11 ACAA1 MRPL24 ZDHHC12 LYPLA2 TUBA1C HCLS1 RRP36 ARPC1B RPS5 B4GALT7 NT5DC2 KRT18 ELOB JAGN1 MOXD1 JUP GSTP1 MANF SNRPB RPL5 COPS6 EPHB6 ALYREF SPATC1L RING1 RUVBL2 UCHL3 RPS19 FAH EIF3B PRRC2A CARD19 RPL30 CNPY3 HMG20B TOMM40 FLOT1 NDUFV1 ATP5MJ PXMP2 RPS7 PSMC3 POLR2E TUFM PFDN6 HOXD13 ALDOA TSC22D4 PSMD8 EDF1 CNN2 GNB2 RPL27A SPOCD1 MYL9 TPI1 TUBB2B WFDC3 GALNT6 BRMS1 MTFP1 NOSIP DYNLT1 ACP3 AURKAIP1 PTK7 GTF2H5 RPL6 ILK LOXL3 RPS10 CCT7 EIF5A NDUFB7 RWDD1 MSRB1 RPS15 RPL8 SRM TRIP6 FIS1 CSF2 UBXN6 PHB2 EEF1D TMEM14B MCRIP1 HARS1 CDA PXN PRMT1 CAPZB MTHFD1L CCDC12 TMEM158 ODC1 PLEKHJ1 PTGES2 NDUFA11 BRK1 RALA TUBB2A RPS26 TIMM50 SNRPA LGALS3 RPL7A PPP2R1A LBHD1 CORO1B HOXD12 MYL6 ITGA5 PGAP6 NPW EIF3I PCMT1 MYL6B MYBL2 PFN1 SLC39A7 EEF1B2 FTL RPL36A NDUFAF2 FKBP8 RACK1 RPS9 WDR46 CASS4 RABEP2 RPL10A ISOC2 SNRPC PHB1 CMTM7 ARF5 RUVBL1 RPL13A IFI27L2 TOMM7 LSM2 RPL18A FTH1 ATP5MC1 MRPL23 FAM20C STIP1 CITED2 MRPL21 PSCA PDLIM7 EZR HOXB2 ULBP2 CPA4 PDLIM4 OAZ1 TLE5 BOP1 UBE2S SEC61A1 FDPS RPSA HDDC2 SNRPA1 CALR LSM3 RPS6 CENPW RPS25 MRPL52 FARSA ANP32A MZT2B SH3TC1 RPS8 SNRPD2 COTL1 TCP1 ENO1 TMT1B NES SEPTIN9 EMC3 RPL4 PCCB YWHAE FAAP20 RNF126 ARHGDIB GTF3C6 SFT2D1 RPL11 YARS1 RPL23 RPL24 SPHK1
Column: aging-18-1-206371-s005.xlsx-YvsO_O-Supplementary_Table_S5F

Genes (9): IFIT1 MX1 OAS1 EIF3CL MMP9 PCDHGB2 EEF1D SULF1 RPLP2
Column: aging-18-1-206371-s008.pdf-0-Unnamed_0

Paper: PMC13632856 (part 4 of 4)
